Gene lists read by software from the paper's tables and supplementary files (Rummagene). Names were converted to human gene symbols, whatever the organism studied; row order is not kept.

Genes (37): ABLIM2, AVP, AXIN1, CCNI, CELF6, COL18A1, CPLX1, DIP2C, DOP1B, EPHA7, EXOC4, FAU, GPRIN1, GRM3, HMSD, KRT7, LYSMD4, MERTK, MTARC2, NBEAL2, NELFCD, NR1H3, PITPNA, PRKCZ, SDK1, SLC24A2, SLC7A6, SOD2, SRRM2, SYNE1, SYTL1, TAFA2, TP53RK, TRIM26, ZBTB20, ZNF165, ZNF518B
Column: 13148_2022_Article_1340.nxml--Unnamed_3
Caption: To study the effect of EXOC**4**  SOMAscan resultsIFNA7C8A.C8B.C8GBMP1IGFBP4IL17ACGA.FSHBTGFB1IFNL1LCN2SMAD3BMPERSERPINE2IL23RIL18R1

Genes (12): BMP1, BMPER, IFNA7, IFNL1, IGFBP4, IL17A, IL18R1, IL23R, LCN2, SERPINE2, SMAD3, TGFB1
Column: 13148_2022_Article_1340.nxml--Protein
Caption: To study the effect of EXOC**4**  SOMAscan resultsIFNA7C8A.C8B.C8GBMP1IGFBP4IL17ACGA.FSHBTGFB1IFNL1LCN2SMAD3BMPERSERPINE2IL23RIL18R1

Paper: PMC9526296
